Paper: PMC13564088
Gene lists read by software from the paper's tables and supplementary files (Rummagene). Names were converted to human gene symbols, whatever the organism studied; row order is not kept.

Column: jciinsight-11-201996-s085.xlsx-Suppl_Fig_1B-gene
Genes (16): AMELY, DAZ1, DAZ2, DDX3Y, EIF1AY, KDM5D, NLGN4Y, PCDH11Y, RPS4Y1, RPS4Y2, SRY, TBL1Y, TMSB4Y, USP9Y, UTY, ZFY
